Paper: PMC5784876
Gene lists read by software from the paper's tables and supplementary files (Rummagene). Names were converted to human gene symbols, whatever the organism studied; row order is not kept.

Column: tdmp-20-1326702.nxml--Formulation
Caption: by Higuchi release equation. It showed highest linearity as shown in Tables 8 and **9**  Drug release mechanism from all formulations at different pH valuesRelease exponent (n)F17.4F2F3F4F5F6F7
Genes (5): ATP5PF, F2, F3, F5, F7
